Gene lists read by software from the paper's tables and supplementary files (Rummagene). Names were converted to human gene symbols, whatever the organism studied; row order is not kept.

Genes (7): ACACA, BBS9, KEAP1, LDB2, LIFR, SMURF2, ZFR
Column: fgene-12-673501.nxml--Gene_symbol
Caption: time, the basic information and structural patterns of the eight DEcircRNAs are shown in **Table 2**  Basic characteristics of eight DEcircRNAsZFRRPPH1ACACALIFRSMURF2BBS9LDB2KEAP1

Paper: PMC8292838
